Paper: PMC5145192
Gene lists read by software from the paper's tables and supplementary files (Rummagene). Names were converted to human gene symbols, whatever the organism studied; row order is not kept.

Column: pone.0167847.s001.xls-S1-Unnamed_1
Caption: we firstly classified genetic pathogenicity of germline mutations in 60 autosomal dominant cancer-predisposition genes (**S1 Table**)  60 Autosomal Dominant Cancer-Predisposition Genes.(XLS)  Click here for additional data file
Genes (60): ALK, APC, BAP1, BMPR1A, BRAF, BRCA1, BRCA2, CBL, CDC73, CDH1, CDK4, CDKN1C, CDKN2A, CEBPA, DICER1, EPCAM, FH, GATA2, HRAS, KRAS, MAP2K1, MAP2K2, MAX, MEN1, MLH1, MSH2, MSH6, NF1, NF2, NRAS, PALB2, PAX5, PHOX2B, PMS2, PRKAR1A, PTCH1, PTEN, PTPN11, RAF1, RB1, RET, RUNX1, SDHA, SDHAF2, SDHB, SDHC, SDHD, SHOC2, SMAD4, SMARCA4, SMARCB1, SOS1, STK11, SUFU, TMEM127, TP53, TSC1, TSC2, VHL, WT1

Column: pone.0167847.s002.xls-S2-Unnamed_6
Caption: across the 60 cancer-predisposing genes spanning diverse autosomal dominant cancers encompass 207 classified variants (**S2 Table**)  Genetic Variants of the 300 Patients Across the 60 Cancer-Predisposition Genes.(XLS)  Click here for additional data file
Genes (45): ALK, APC, BAP1, BMPR1A, BRAF, BRCA1, BRCA2, CBL, CDH1, CDKN2A, DICER1, EPCAM, GATA2, KRAS, MAX, MEN1, MLH1, MSH2, MSH6, NF1, NF2, PALB2, PAX5, PHOX2B, PMS2, PRKAR1A, PTCH1, PTEN, PTPN11, RB1, RET, SDHA, SDHB, SDHC, SDHD, SMARCA4, SOS1, STK11, SUFU, TMEM127, TP53, TSC1, TSC2, VHL, WT1
